Paper: PMC7439919
Source: Rummagene, which extracts columns of genes from supplementary tables. Genes are given as human symbols even where the study used another organism, and not in the table's order.

Column: VB-19-0027.nxml--Gene_loci
Caption: of thoracic aorta (28). The commonly known syndromic genes and pathophysiology are displayed in **Table 1**  Syndromic genetic associations with thoracic aortic aneurysms and dissectionsFBN2COL3A1TGFBR1, TGFBR2FBN1ACTA2Partial or complete loss of X chromosome
Genes (9): MAT2A SMAD3 MFAP5 MYLK FOXE3 MYH11 FBN1 PRKG1 LOX
